Paper: PMC12423312
Gene lists read by software from the paper's tables and supplementary files (Rummagene). Names were converted to human gene symbols, whatever the organism studied; row order is not kept.

Column: 44321_2025_281_MOESM3_ESM.xlsx-Dataset_EV45-ICM-DM_vs_ICM-No_DM_RNAseq_analysis_data
Genes (319): ABCC3, ACKR4, ACTN3, ADAMDEC1, ADAMTSL1, ADARB2, ADH7, ADTRP, AIF1, ALX3, AMN, AMZ1, ANXA8, ARSI, ASGR1, ATP10B, ATP1B4, BIK, BIRC7, BLNK, BMP6, BMX, BRINP3, C12orf42, C12orf75, C14orf39, C18orf63, C1QTNF4, C1orf141, C3orf80, C6orf52, CABLES1, CACNA1S, CACNG8, CAMK4, CATSPER1, CBLN2, CCDC175, CCDC42, CD200, CD200R1, CD207, CD300LB, CD6, CD79A, CDC20B, CDC50B, CDH11, CDKN2A, CEMIP, CEMP1, CFAP157, CFAP65, CFAP95, CFHR3, CHD5, CHRM3, CHST8, CLEC4F, CLSPN, CMTM2, CNR2, CNTN1, COL10A1, COL9A2, COLEC10, COLQ, CP, CPXM2, CRACD, CROCC2, CRTAC1, CTAGE6, CTHRC1, CX3CR1, CYP4B1, DACT1, DACT2, DCANP1, DCDC2, DEFA1B, DEFA3, DEPP1, DKK1, DKK2, DLX6, DOK5, EDDM13, EDN1, EFCAB5, EGFL8, EME1, EN2, EPCAM, EPHB3, EPHX3, EPS8L2, EVA1A, F2RL2, FAM124B, FAM25A, FAP, FCGR1A, FERMT1, FZD10, GALNTL6, GARIN1B, GARIN4, GDNF, GEM, GFI1B, GFRA3, GGT6, GJA5, GJB2, GLIS1, GNAT1, GNG3, GPR39, GPRIN2, GRIA3, GRIK3, GRM5, GYPE, GZMM, H2AC14, H2BC9, HBA2, HCN2, HGF, HJURP, HLA-A, HLA-C, HLA-DQA1, HMGA2, HPCAL4, HRH1, HS3ST1, HTR1B, HTR2B, HTR4, IHH, IL17D, IL7, INSC, INSM2, ITGA2, ITGBL1, JAKMIP1, JCHAIN, KCNN1, KCNT2, KIF1A, KLHDC7B, KLK11, KRT86, LAMA1, LAX1, LCN1, LCN10, LCN2, LCN6, LPAR4, LRATD1, LY6H, LYG2, LYPD1, MAGEC3, MAJIN, MARCO, MEI1, MIXL1, MRLN, MT1A, MUC13, MYCN, MYF6, MYOG, MYRF, NALF1, NCAN, NDC80, NEB, NETO1, NHLRC4, NLRP14, NMBR, NME8, NOX4, NPPA, NRG1, NRSN1, NUSAP1, OR13C2, OR2A1, OR2AE1, OR52E8, OR56A4, OR5AU1, OR9A4, PAM16, PANX2, PAQR5, PCDH11X, PCDHA12, PCDHA3, PCDHB1, PCSK2, PCYT1B, PDCD1, PHEX, PHYHIPL, PLPPR3, PMP2, POSTN, POU3F1, POU6F2, PPBP, PPEF1, PRND, PRR15, PRRT1, PRRX2, PRSS12, PTGES, PTGIR, PTHLH, RAB33A, RASGRP1, RFX6, RGS4, RHBG, RNF225, RSPO4, RTKN2, RUNX1, RXRG, SAA2, SALL3, SAXO5, SCG2, SCG5, SCGB3A1, SCRG1, SCT, SELP, SEMA3A, SERTAD4, SEZ6L, SGPP2, SH2D5, SHD, SHISAL1, SIM1, SLC10A4, SLC25A48, SLC27A2, SLC34A3, SLC44A5, SLC6A6, SLC6A9, SLCO4A1, SLITRK2, SMIM24, SORCS1, SOX10, SP5, SPACA5, SPAG17, SPATA32, SPINK9, SPOCK1, ST6GAL2, STAC, SUCNR1, SYCP3, SYNPR, SYT10, TAS2R9, TBX10, TCEAL2, TCF19, TEX15, TEX38, THBS2, TLR7, TMEM130, TMEM158, TMEM179, TMEM215, TMEM221, TMEM61, TMEM89, TMIGD3, TMPRSS4, TNFRSF11B, TNFRSF6B, TNR, TNS4, TP73, TSHR, TWIST2, UGT2B28, UGT3A2, ULBP1, UNC5A, UNC80, UPK3A, VCAN, VGLL2, VMO1, VSIG1, WDR64, ZBED2, ZCCHC18, ZNF280A, ZNF492, ZNF683, ZYG11A

Column: 44321_2025_281_MOESM3_ESM.xlsx-Dataset_EV48-ICM-DM_RNA-protein_80_correlation
Genes (210): ABAT, ACAA2, ACAD10, ACAD8, ACAD9, ACADVL, ACAT1, ACOT11, ACOT13, AEBP1, AGL, AGPS, AK3, AKR1C3, ALDH2, ALDH7A1, ANKRD2, APOO, ASB5, ASPN, ATP5F1A, ATP5F1B, ATP5F1C, ATP5MF, ATP5MG, ATP5PB, ATP5PO, ATPAF1, BCKDHA, BCS1L, BDH1, BPHL, CA3, CA4, CACNA2D1, CKB, CKM, CKMT2, CLPX, COL14A1, COL15A1, COL1A1, COL1A2, COQ10A, COQ8A, COX6C, CPT1A, CPT2, CRYZ, CYCS, DAP3, DBT, DDAH1, DECR1, DLST, DNAJC11, DNPH1, DSG2, EARS2, ECH1, ECHS1, ENO2, ENO3, EPHX2, ETFB, ETFDH, EZR, FAHD1, FAHD2A, FASN, FBLN2, FECH, FSCN1, GCDH, GPD1L, GRHPR, GRSF1, GSS, GSTM2, GSTM3, HADH, HADHA, HADHB, HCCS, HDHD3, HIBCH, HSD17B10, HSDL2, HSPA2, HTRA2, IARS2, IDH2, IDH3A, IDH3B, IDH3G, ISOC1, L2HGDH, LETM1, LPL, LRRC1, LRRFIP1, LYRM7, MAOA, MAPT, MCEE, ME1, ME3, MECR, MPI, MRC2, MRPL13, MRPL15, MRPL38, MRPL43, MRPS18B, MRPS2, MRPS22, MRPS23, MRPS28, MRPS31, MRPS34, MRPS35, MRPS7, MSRA, MT-ATP6, MT-CO1, MT-CO3, MTHFD2L, MTX2, MVP, MYL4, MYPN, NDUFAF3, NDUFAF7, NES, NID1, NIPSNAP1, NIPSNAP2, NIPSNAP3A, NMNAT3, NPPA, NUDT19, OPA1, OPA3, PC, PCCA, PDHB, PDK2, PDLIM3, PERM1, PFKFB2, PGAM2, PHB1, PHB2, PLGRKT, PNKD, PODN, POPDC2, POSTN, PPIL3, PRKAR2B, PSMD7, PSPC1, PTCD3, PTGES2, PTRHD1, PYGM, REPS1, RNASEH2A, RTN4IP1, RYR2, SAMM50, SCAMP3, SDHA, SERPINH1, SHMT2, SIRT3, SLC25A11, SLC25A20, SLC25A3, SLC27A6, SLIRP, SNCA, SNTB1, SPHKAP, SPR, STING1, STOML2, SUCLA2, SUCLG2, SULT1A1, SUOX, THBS1, THBS4, TIMM50, TIMMDC1, TMEM11, TMEM143, TMEM65, TOP2B, TST, TUFM, UBE3A, UCHL5, UFD1, UQCRC1, UQCRC2, VCAN, VDAC1, XIRP2

Column: 44321_2025_281_MOESM3_ESM.xlsx-Dataset_EV49-ICM-No_DM_RNA-protein_80_correlation
Genes (86): ACSL1, AGL, ALAD, ALDH7A1, ALPL, APOO, ARMCX2, ASAH1, ATP2A2, BNIP3, BPHL, CA3, CCDC90B, CD99, CDH13, CFH, CHCHD6, CKB, CMYA5, COQ8A, CPA3, CRYM, DARS2, DDAH1, EFHD1, ENO2, ENO3, FABP4, FASN, FASTKD4, FBLN2, GGT5, GLG1, GPNMB, GYS1, HHATL, HLA-DRA, HSPA2, HSPB6, IDH3A, KLHL41, LACTB, LRPAP1, LTBP2, LYRM7, MAP1B, MAPT, MCAM, ME1, MRPL1, MYL4, MYLK3, NDUFAF5, NES, NIPSNAP3A, PACS1, PALM, PDIA6, PDLIM3, PFKM, PPIF, PPP1R1A, PSMD1, PXN, PYGM, RTN4IP1, S100A13, S100B, SDHA, SELENBP1, SERPINH1, SIAE, SNRNP70, SOD3, SYNM, TGM2, THBS4, TIMM21, TMOD3, TMSB10, TPPP3, TSFM, TXNDC5, UFC1, VWA8, XIRP2

Column: 44321_2025_281_MOESM3_ESM.xlsx-Dataset_EV50-AMD_RNA-protein_80_correlation
Genes (63): ADH1B, ALDH1A1, AP2A1, AP2B1, AP2M1, CAND1, CCT2, CCT6A, CCT7, CCT8, CLTC, COPB2, CORO1C, COX20, COX6A1, CUL4A, CUL5, CYFIP1, DHX15, DNAJA1, DNM3, EIF3A, EPHX1, EPM2AIP1, FAHD1, FHL2, FLII, GNAI2, GORASP2, GSTO1, HDHD3, HUWE1, IARS1, ITGAV, LCP1, LYZ, MVP, MYH9, NDUFAF4, NES, NT5C2, PITPNB, PLCXD3, POPDC1, POPDC2, PSMD5, RAB5C, RARS1, RPL24, RPS23, SEC23A, SEPTIN10, SEPTIN9, SNX2, STK38L, TNS1, TRAPPC3, UBA1, UFL1, VCL, VPS26A, VPS26C, XPO1

Column: 44321_2025_281_MOESM3_ESM.xlsx-Dataset_EV51-All_samples_RNA-protein_80_correlation
Genes (29): ANO6, B4GALT1, CTPS2, CYBRD1, DACT1, DLGAP4, EIF4G3, ETV6, GLRX2, GPC6, GUCY1A1, H2AX, HUWE1, LGR6, MXRA8, NES, PLA2G4F, PNPLA6, PODN, PXMP2, RAB23, RALGAPB, RBBP9, SBF2, SCYL2, STAT5B, TNC, UCHL1, XIRP2

Column: 44321_2025_281_MOESM3_ESM.xlsx-Dataset_EV52-ICM-DM_vs_AMD_coregulated_RNA_and_protein
Genes (74): ABI3BP, AEBP1, AKAP12, ANKRD1, ANXA4, AOC3, APOA1, ARHGAP1, ASPN, BGN, CFH, CLU, COL14A1, COL1A1, COL1A2, COL5A1, COL6A2, CRIP1, DBN1, DDAH2, DPT, DPYSL3, EEF1A1, ENO2, FBLN1, FBLN2, FGF1, FMOD, FSCN1, GSN, H1-10, HSPA2, HTRA1, ISLR, JCHAIN, LRRC1, LSP1, LTBP1, LTBP2, LTBP4, LUM, MCAM, MFAP4, MFGE8, MRC2, MYH10, MYH11, MYH6, MYLK, MYO1D, MYOF, NES, NPPA, OGN, PDLIM7, PLAC9, PLXDC2, PODN, PRELP, PROS1, PYGB, RRAS2, RTN4, SEPTIN11, SGCE, SNCA, SOD3, STMN1, SYNPO2L, TAGLN, TGFB1I1, THY1, TMSB4X, TPPP3

Column: 44321_2025_281_MOESM3_ESM.xlsx-Dataset_EV65-ICM-DM-specific_signature_proteins_vs_AMD
Genes (480): ABHD14B, ABI1, ABLIM1, ACAA1, ACAD8, ACAD9, ACADVL, ACAT2, ACO2, ACOT13, ACTR2, ADISSP, AFG3L2, AGO2, AHSP, AIFM1, AK2, AKR1C3, ALDH16A1, ALDH6A1, ALDOA, AMDHD2, ANK1, ANK3, AP2A2, APOF, APOM, ARCN1, ARFIP1, ARPC1B, ARPC2, ATL3, ATP1A1, ATP2A2, ATP5F1A, ATP5F1B, ATP5F1C, ATP5ME, ATP5MF, ATP5MG, ATP5MJ, ATP5PB, ATP5PD, ATP5PO, ATXN2, AUH, AZGP1, B2M, B4GALT1, BAD, BASP1, BCAT2, BCKDHA, BCKDK, BCL2L13, BDH1, BIN1, BNIP3, BPGM, BRCC3, BZW2, C1QB, C1RL, C1orf198, C4B, C6, C9, CA1, CA2, CAD, CAND2, CAP1, CAPN1, CAPZA1, CAT, CAV1, CAVIN3, CBX5, CCT4, CD36, CD44, CD47, CDC42, CEP250, CES2, CHCHD3, CLIC1, CLIC2, CLIP1, CLPB, CNN2, CNOT1, CNRIP1, COMMD9, COPA, COPE, COPG1, COPZ1, COQ3, COQ5, COQ6, COQ7, COQ8A, CORO1A, CORO1B, COTL1, COX4I1, COX7A1, CPB2, CPNE3, CPPED1, CPT2, CRIP1, CRKL, CRYL1, CSRP1, CTNNA1, CTSD, CYC1, CYFIP1, CYRIA, DARS1, DBNL, DBT, DCXR, DDAH2, DNAJA3, DNLZ, DNM1L, DNPH1, DOP1B, DPP3, DSG2, DSP, DYNC1H1, DYNC1LI2, DYNLL2, ECH1, ECHS1, EFHD1, EHD1, EIF3E, EIF3K, ELAVL1, EMILIN1, ENO1, ENO2, ENTPD1, EPB41L2, EPHX1, ERAP1, ERAP2, ERGIC1, ERP44, ESRRB, ETFA, ETFB, ETFDH, ETFRF1, EXOC4, EZR, F2, FAM162A, FAM91A1, FARSB, FCGRT, FGA, FGB, FGG, FH, FITM2, FKBP10, FLNB, FNTA, FUCA2, FXN, G6PD, GALE, GALM, GALNS, GANAB, GCDH, GFER, GLB1L, GNAI2, GNPDA2, GOT2, GPD2, GPX3, GRSF1, HADHA, HADHB, HBA1, HBB, HBD, HCCS, HDDC2, HDLBP, HHATL, HIGD1A, HLA-C, HNRNPA3, HNRNPM, HNRNPR, HSD17B4, HSDL2, HSPA1A, HSPA9, HSPD1, HTRA2, IARS2, IMPDH2, INF2, ITGB1BP2, ITIH3, JCHAIN, JPH2, JUP, KANK2, L2HGDH, LACTB2, LAMP1, LAMTOR1, LANCL1, LARS2, LETM1, LSP1, LSS, LYZ, MAN1C1, MAP1LC3A, MAPK1, MAPK3, MAVS, MCAM, MCCC1, MCCC2, ME3, MECOM, MECR, MICOS13, MINPP1, MMUT, MOGS, MRPL58, MRPS22, MRPS34, MSN, MST1, MT-ATP6, MT-CO1, MT-CO2, MT-CYB, MT-ND1, MT-ND4, MT-ND5, MYDGF, MYH11, MYH2, MYH4, MYH6, MYL6, MYL9, MYLK, MYOF, MYOM2, NACA, NAP1L1, NCEH1, NDUFA10, NDUFA11, NDUFA13, NDUFA3, NDUFA6, NDUFA9, NDUFAF1, NDUFAF7, NDUFB11, NDUFB3, NDUFB4, NDUFB5, NDUFB6, NDUFB7, NDUFB9, NDUFC2, NDUFS1, NDUFS2, NDUFS3, NDUFS7, NDUFV1, NEO1, NFS1, NIBAN2, NLRX1, NOM1, NONO, NUBPL, NUDT19, NUDT5, NUP43, OCIAD1, OLFML3, OMA1, ORM2, OTUD7B, PACSIN3, PAMR1, PATJ, PCBD2, PCCB, PDCD4, PDHB, PDHX, PDK1, PDK2, PDP1, PECAM1, PERM1, PFN1, PGLS, PGLYRP2, PGM2, PIP4K2A, PITPNB, PKP2, PLAC9, PLIN4, PLXNB2, PMPCA, PNP, PNPT1, PODN, PODXL, POGK, PON1, POPDC1, POPDC2, PPIF, PPP3CA, PPP6R3, PRDX3, PRKAA2, PRPS1, PRXL2A, PSMA4, PSMA6, PSMB1, PSMB4, PSMB8, PTBP1, PTER, PTGES2, PTGR3, PTMS, PTPRU, PYCARD, QARS1, RAB18, RAB2A, RAB5C, RAB8B, RAC1, RACK1, RANBP3, RAP1B, RAP2B, RBM12, RDH14, RICTOR, RNPEP, RO60, RP2, RPL14, RPL17, RPL23, RPS11, RPS26, RPS8, RPSA, RRAS, RYR2, S100A10, S100A13, S100A4, S100A6, S100B, SAA1, SAR1A, SAR1B, SCN9A, SCO1, SCRIB, SCRN1, SDC2, SDHC, SEC23A, SEC61B, SEC61G, SELENOH, SELENOW, SEPTIN11, SEPTIN5, SEPTIN8, SERPINA1, SERPINB9, SERPING1, SGCG, SH3BGRL, SH3BGRL3, SH3PXD2B, SH3RF2, SLC16A1, SLC16A7, SLC25A12, SLC25A3, SLC27A1, SLC2A1, SLC2A4, SLC35A4, SLC4A1, SLC8A1, SLFN5, SLIRP, SMAD2, SNCA, SND1, SNRNP200, SNRPD2, SNRPE, SNX2, SORBS1, SORBS3, SPAG7, SPTB, SRSF3, SRSF7, SSBP1, STAT6, STMN1, STOML2, SUCLG2, SUMF2, TACC2, TAGLN, TAGLN2, TFRC, TIMM21, TIMM50, TKT, TMEM126A, TMEM143, TMOD1, TMPO, TMSB4X, TPM3, TPM4, TPP1, TPPP3, TPSAB1, TRAP1, TRDN, TRIM54, TRMT10C, TSN, TXNIP, UBA2, UBLCP1, UQCRC1, UQCRC2, UQCRFS1, URM1, USP5, UVRAG, VPS28, VPS33A, VTN, XPO1, YWHAB, YWHAH, ZMPSTE24

Column: 44321_2025_281_MOESM3_ESM.xlsx-Dataset_EV66-ICM-No_DM-specific_signature_proteins_vs_AMD
Genes (11): ATP1A2, FBLIM1, GM2A, LAMB2, PALLD, SHBG, SHC1, SLC1A3, TMX2, ZBTB21, ZSWIM8

Column: 44321_2025_281_MOESM3_ESM.xlsx-Dataset_EV67-NICM-DM-specific_signature_proteins_vs_AMD
Genes (61): ABHD12, ALKBH7, ASS1, ATP6V1E1, BAG3, BAG6, BOLA2, CCAR2, CKMT1A, CMAS, CMPK1, CSNK2A1, CTDP1, CUEDC1, EPN3, FKBP4, GATB, H2AX, H2BC26, HMCN1, HOMER1, HSPA12B, HYPK, IBA57, MACF1, MDP1, MEAK7, MUL1, MYL2, MYL3, MYL5, MYO9B, NAA25, NEFH, NLRC5, NRBP2, NUMA1, PDCD5, PDLIM4, PGGT1B, PPIL3, PRKAB2, PTPN23, RBM14, RBPMS, RNASET2, RPL29, RTCA, SERBP1, SF3B1, SFN, SNF8, STEAP4, STRN, TBCA, TNNC1, TUBB2B, UBE2L3, UBE2N, UCHL3, WBP2

Column: 44321_2025_281_MOESM3_ESM.xlsx-Dataset_EV68-NICM-No_DM-specific_signature_proteins_vs_AMD
Genes (176): AARS1, ABCF2, ACY1, ACYP2, ADSL, AGFG1, AGRN, AIMP1, AKAP1, ALDH4A1, AMT, APEH, ARMC10, ART3, AS3MT, ASB5, ATP2B3, BAG2, BCO2, BLVRB, BOLA3, CA3, CACNA2D1, CBX3, CCDC141, CCDC51, CDIPT, CNDP2, CNTLN, COA3, COASY, COMTD1, COPS7A, CSNK1A1, CSNK2B, CYBRD1, DBI, DLGAP4, DNAJB11, DYNC1LI1, EDF1, EEF2, EHD3, EIF4A3, EIF4G1, EIF5B, EMILIN3, ENDOD1, ENSA, ESD, EWSR1, EXOC5, FABP4, FLAD1, GALK1, GAMT, GCA, GHITM, GSTK1, GSTP1, HAGH, HDHD5, HIKESHI, HNRNPDL, HNRNPL, HSD17B12, HSPBP1, IFFO1, IGFBP2, IMPA1, IST1, KLHL36, LMAN1, LMO7, LRG1, LTF, LUC7L3, MAOA, MAP2K1, MGST3, MRPL1, MRPL17, MRPL30, MRPL34, MRPL40, MRPL41, MRPL43, MRPL46, MRPL49, MRPL53, MRPS10, MTHFR, MYH7B, MYZAP, NAPA, NAPRT, NCAM1, NEDD8, NIT2, NNMT, NT5E, NUDT2, NUDT3, NUDT8, NUTF2, OBSCN, OSBPL2, OTUB1, PDLIM3, PFDN4, PHYKPL, PIN4, PLIN5, PMVK, PPL, PPM1A, PPP1R12C, PPP2R2A, PPP2R5D, PRKAR2B, PSMC4, PSMD12, PSMD6, PSMD9, PSME2, PXN, RAB1B, RAB9A, RABGGTB, RELCH, RIC8A, RIDA, RLF, RNASEH2A, RNF14, RNH1, ROCK2, RPL35A, RPL5, RPL8, RPS10, RPS13, RPS16, RWDD4, SCFD2, SEC23B, SERF2, SERPINA5, SH3D19, SLC12A7, SLC44A2, SMARCA4, SMTN, SOD1, SPEG, SPTBN1, SRI, STBD1, STUB1, TECR, THAP4, TIMM10, TMEM256, TOMM20, TRAFD1, TRIAP1, TSC22D1, UBE2F, UBR4, UFC1, UQCC1, UROD, USP14, VCL, VPS4A, VWA3B

Column: 44321_2025_281_MOESM3_ESM.xlsx-Dataset_EV72-Protein_extracellular_matrix_secretome_HPA
Genes (64): ADAMTSL4, AGRN, ASPN, BGN, CILP, COL12A1, COL14A1, COL15A1, COL18A1, COL1A1, COL1A2, COL27A1, COL28A1, COL3A1, COL4A1, COL4A2, COL5A1, COL5A3, COL6A1, COL6A2, COL6A3, COL6A6, DCN, DPT, ECM1, EFEMP1, EMILIN1, EMILIN2, EMILIN3, FBLN1, FBLN2, FBLN5, FMOD, HMCN1, HSPG2, LAMA2, LAMA4, LAMA5, LAMB1, LAMB2, LAMC1, LTBP1, LTBP2, LTBP4, LUM, MFAP4, MMP24, MMRN2, MYOC, NID1, NID2, OLFML3, PODN, POSTN, PRELP, PXDN, QSOX1, TGM2, THBS1, THBS4, TINAGL1, TNC, TNXB, VWA1

Column: 44321_2025_281_MOESM3_ESM.xlsx-Dataset_EV73-Protein_extracellular_matrix_secretome_HPA
Genes (218): ACAN, ADAMTS1, ADAMTS10, ADAMTS12, ADAMTS14, ADAMTS15, ADAMTS16, ADAMTS17, ADAMTS18, ADAMTS19, ADAMTS2, ADAMTS20, ADAMTS3, ADAMTS4, ADAMTS5, ADAMTS6, ADAMTS7, ADAMTS8, ADAMTS9, ADAMTSL4, ADAMTSL5, AGRN, ASPN, BGN, BMP1, BMPER, CCBE1, CCDC80, CCN1, CCN4, CCN5, CHAD, CHADL, CHRDL2, CILP, CILP2, COL10A1, COL11A1, COL11A2, COL12A1, COL14A1, COL15A1, COL16A1, COL17A1, COL18A1, COL19A1, COL1A1, COL1A2, COL20A1, COL21A1, COL22A1, COL24A1, COL26A1, COL27A1, COL28A1, COL2A1, COL3A1, COL4A1, COL4A2, COL4A3, COL4A4, COL4A5, COL4A6, COL5A1, COL5A2, COL5A3, COL6A1, COL6A2, COL6A3, COL6A6, COL7A1, COL8A1, COL8A2, COL9A1, COL9A2, COL9A3, COMP, CPA6, CPZ, CRTAC1, DCN, DMP1, DPT, ECM1, ECM2, EFEMP1, EFEMP2, EGFL6, EGFL7, ELN, EMILIN1, EMILIN2, EMILIN3, ENAM, EPYC, FBLN1, FBLN2, FBLN5, FBLN7, FBN3, FMOD, FNDC1, FREM1, FREM3, GLDN, HAPLN1, HAPLN3, HMCN1, HMCN2, HPSE, HPSE2, HSPG2, KAZALD1, KERA, LAD1, LAMA1, LAMA2, LAMA3, LAMA4, LAMA5, LAMB1, LAMB2, LAMB3, LAMB4, LAMC1, LAMC2, LAMC3, LOX, LOXL1, LOXL2, LOXL3, LOXL4, LTBP1, LTBP2, LTBP4, LUM, MATN1, MATN2, MATN3, MATN4, MFAP2, MFAP4, MFAP5, MMP1, MMP11, MMP12, MMP16, MMP17, MMP19, MMP2, MMP21, MMP24, MMP28, MMP8, MMRN1, MMRN2, MUC20, MXRA5, MYOC, NDP, NID1, NID2, NPNT, NTN1, NTN4, OLFML3, PCOLCE, PCOLCE2, PCSK6, PLOD3, PODN, POSTN, PRELP, PRG4, PRSS36, PXDN, QSOX1, SBSPON, SMOC1, SMOC2, SOST, SOSTDC1, SPOCK3, TFPI2, TGM2, THBS1, THBS2, THBS3, THBS4, TIMP2, TIMP3, TIMP4, TINAG, TINAGL1, TLL1, TNC, TNN, TNXB, UCMA, VIT, VWA1, VWA2, VWC2, WFDC1, WIF1, WNT10A, WNT10B, WNT11, WNT16, WNT2, WNT2B, WNT3, WNT4, WNT5A, WNT5B, WNT6, WNT9A, WNT9B

Column: 44321_2025_281_MOESM3_ESM.xlsx-Dataset_EV74-HF-associated_serum_proteins_matched_with_Shah_et_al_2024
Genes (14): APOF, ATP1B1, C9, CLEC3B, FBLN5, FSTL1, IGFBP2, IGFBP7, ITIH3, MFAP4, NRP1, SPON1, TAGLN, TNNT2

Column: 44321_2025_281_MOESM3_ESM.xlsx-Dataset_EV74-Unnamed_9
Genes (11): APOF, C9, CLEC3B, FBLN5, FSTL1, IGFBP2, IGFBP7, ITIH3, MFAP4, NRP1, SPON1
